Paper: PMC11912415
Gene lists read by software from the paper's tables and supplementary files (Rummagene). Names were converted to human gene symbols, whatever the organism studied; row order is not kept.

Column: pnas.2421513122.sapp.pdf-0-Nearest_gene
Genes (36): OAS1, RAB2A, ARHGEF38, CCHCR1, DPP9, FUT2, ATP5PO, FBRSL1, SLC2A5, SLC22A31, ELF5, MUC5B, LTA, PSMD3, PLSCR1, SLC6A20, LZTFL1, ATP11A, BCL11A, PDE4A, ANAPC4, IL10RB, HCN3, THBS3, SFTPD, JAK1, TMPRSS2, NR1H2, ZKSCAN1, HLA-DQA1, IFNAR2, ACE2, KANSL1, AK5, NXPE3, HIP1
